Source: Rummagene, which extracts columns of genes from supplementary tables. Genes are given as human symbols even where the study used another organism, and not in the table's order.

Genes (462): AFF4 ALG13 AMFR ANAPC11 ANKIB1 AREL1 ARIH1 ARIH2 ARK2C ATXN3 ATXN3L BAP1 BARD1 BFAR BIRC2 BIRC3 BIRC7 BMI1 BRAP BRCA1 CBL CBLB CBLC CBLL1 CBLL2 CCNB1IP1 CGRRF1 CHFR CNOT4 COP1 CUL9 CYLD DCST1 DTX1 DTX2 DTX3 DTX3L DTX4 DZIP3 E4F1 FANCL G2E3 HACE1 HECTD1 HECTD2 HECTD3 HECTD4 HECW1 HECW2 HERC1 HERC2 HERC3 HERC4 HERC5 HERC6 HLTF HUWE1 IHO1 IRF2BP1 IRF2BP2 IRF2BPL ITCH JOSD1 JOSD2 KCMF1 KMT2C KMT2D LNX1 LNX2 LONRF1 LONRF2 LONRF3 LRSAM1 LTN1 MAEA MAP3K1 MARCHF1 MARCHF10 MARCHF11 MARCHF2 MARCHF3 MARCHF4 MARCHF5 MARCHF6 MARCHF7 MARCHF8 MARCHF9 MDM2 MDM4 MECOM MEX3A MEX3B MEX3C MEX3D MGRN1 MIB1 MIB2 MID1 MID2 MINDY1 MINDY2 MINDY3 MINDY4 MINDY4B MKRN1 MKRN2 MKRN3 MNAT1 MSL2 MUL1 MYCBP2 MYLIP NEDD4 NEDD4L NEURL1 NEURL1B NEURL3 NFX1 NFXL1 NHLRC1 NOSIP NSMCE1 OBI1 OTUB1 OTUB2 OTUD1 OTUD3 OTUD4 OTUD5 OTUD6A OTUD6B OTUD7A OTUD7B OTULIN OTULINL PAN2 PCGF1 PCGF2 PCGF3 PCGF5 PCGF6 PDZRN3 PDZRN4 PELI1 PELI2 PELI3 PEX10 PEX12 PEX2 PHF7 PHRF1 PJA1 PJA2 PLAG1 PLAGL1 PML PPIL2 PPP1R12C PRKN PRPF19 RAD18 RAG1 RAPSN RBBP6 RBCK1 RBX1 RC3H1 RC3H2 RCHY1 RFFL RFPL1 RFPL2 RFPL3 RFPL4A RFPL4AL1 RFPL4B RFWD3 RING1 RLF RLIM RMND5A RMND5B RNF10 RNF103 RNF11 RNF111 RNF112 RNF113A RNF113B RNF114 RNF115 RNF121 RNF122 RNF123 RNF125 RNF126 RNF128 RNF13 RNF130 RNF133 RNF135 RNF138 RNF139 RNF14 RNF141 RNF144A RNF144B RNF145 RNF146 RNF148 RNF149 RNF150 RNF151 RNF152 RNF157 RNF166 RNF167 RNF168 RNF169 RNF17 RNF170 RNF175 RNF180 RNF181 RNF182 RNF183 RNF185 RNF186 RNF187 RNF19A RNF19B RNF2 RNF20 RNF207 RNF208 RNF212 RNF212B RNF213 RNF214 RNF215 RNF216 RNF217 RNF220 RNF222 RNF223 RNF224 RNF225 RNF24 RNF25 RNF26 RNF31 RNF32 RNF34 RNF38 RNF39 RNF4 RNF40 RNF41 RNF43 RNF44 RNF5 RNF6 RNF7 RNF8 RNFT1 RNFT2 RSPRY1 SCAF11 SH3RF1 SH3RF2 SH3RF3 SHPRH SIAH1 SIAH2 SIAH3 SMURF1 SMURF2 STUB1 SYVN1 TMEM129 TNFAIP3 TOPORS TRAF2 TRAF3 TRAF4 TRAF5 TRAF6 TRAF7 TRAIP TRIM10 TRIM11 TRIM13 TRIM15 TRIM17 TRIM2 TRIM21 TRIM22 TRIM23 TRIM24 TRIM25 TRIM26 TRIM27 TRIM28 TRIM3 TRIM31 TRIM32 TRIM33 TRIM34 TRIM35 TRIM36 TRIM37 TRIM38 TRIM39 TRIM4 TRIM40 TRIM41 TRIM42 TRIM43 TRIM43B TRIM45 TRIM46 TRIM47 TRIM48 TRIM49 TRIM49B TRIM49C TRIM49D1 TRIM5 TRIM50 TRIM51 TRIM52 TRIM54 TRIM55 TRIM56 TRIM58 TRIM59 TRIM6 TRIM60 TRIM61 TRIM62 TRIM63 TRIM64 TRIM64B TRIM64C TRIM65 TRIM67 TRIM68 TRIM69 TRIM7 TRIM71 TRIM72 TRIM73 TRIM74 TRIM75 TRIM77 TRIM8 TRIM9 TRIML1 TRIML2 TRIP12 TTC3 UBE3A UBE3B UBE3C UBE3D UBE4A UBE4B UBOX5 UBR1 UBR2 UBR3 UBR4 UBR5 UBR7 UCHL1 UCHL3 UCHL5 UHRF1 UHRF2 UNK UNKL USP1 USP10 USP11 USP12 USP13 USP14 USP15 USP16 USP17L2 USP18 USP19 USP2 USP20 USP21 USP22 USP24 USP25 USP26 USP27X USP28 USP29 USP3 USP30 USP31 USP32 USP33 USP34 USP35 USP36 USP37 USP38 USP39 USP4 USP40 USP42 USP43 USP44 USP45 USP46 USP47 USP48 USP49 USP5 USP50 USP51 USP53 USP54 USP6 USP7 USP8 USP9X USP9Y USPL1 VCPIP1 VPS11 VPS18 VPS41 VPS8 WDR59 WDSUB1 WWP1 WWP2 XIAP YOD1 ZBTB12 ZFP91 ZFPL1 ZFTRAF1 ZNF280A ZNF341 ZNF511 ZNF521 ZNF598 ZNRF1 ZNRF2 ZNRF3 ZNRF4 ZRANB1 ZSWIM2 ZUP1 ZXDC
Column: 41421_2024_654_MOESM2_ESM.xlsx-Sheet1-Gene

Paper: PMC10951364
